Paper: PMC10779127
Source: Rummagene, which extracts columns of genes from supplementary tables. Genes are given as human symbols even where the study used another organism, and not in the table's order.

Column: ijms-25-00597.nxml--Associated_Protein
Caption: Additional examples of lncRNAs functioning through LLPS are provided in **Table 1**  LncRNAs mediating their action by LLPSBRD3DDX21PUM1 and PUM2LATS1YBX1Ku70/Ku80DNA-damage-response (DDR) proteins, such as 53BP1PTBP1, MATR3, TDP-43 and CELF1 RBPsCAPRIN1TDP-43
Genes (6): BRD3, CAPRIN1, DDX21, LATS1, TARDBP, YBX1
